Paper: PMC2666951
Gene lists read by software from the paper's tables and supplementary files (Rummagene). Names were converted to human gene symbols, whatever the organism studied; row order is not kept.

Column: cin-05-45.nxml--betweenness
Caption: for prostate cancer networks for combinations of up to 5 targets are shown in **Table 7**  Successive targets obtained using alternative ranking methods and the associated perturbation score for the preferential perturbation of prostate networks of data combination type C1targetAPPCDC42MAPK3CDKN1APBX2
Genes (5): EGFR, PXN, SMAD2, TLN1, VCL

Column: cin-05-45.nxml--difference_in_betweenness
Genes (10): COL1A1, HSPA1A, ITGB1, KIT, PIK3R1, RAF1, SMAD3, TLN1, TP53, VCL

Column: cin-05-45.nxml--degree
Genes (5): APP, DSP, H2BC21, NHERF1, SERPINA3

Column: cin-05-45.nxml--difference_in_degree
Genes (10): COL1A1, COL1A2, HSPA1A, ITGB1, NFKBIA, RAF1, RAN, TGFBR2, VCL, XPO1

Column: cin-05-45.nxml--perturbation_scores
Genes (5): PXN, SMAD2, SMAD3, TLN1, VCL

Column: cin-05-45.nxml--Unnamed_7
Genes (5): CBX4, DSP, H2BC21, NHERF1, SERPINA3

Column: cin-05-45.nxml--Unnamed_9
Genes (5): APP, CDC42, CDKN1A, MAPK3, PBX2
